Source: Rummagene, which extracts columns of genes from supplementary tables. Genes are given as human symbols even where the study used another organism, and not in the table's order.

Genes (6): ACTB NANOG GFAP CSPG4 MAP2 SOX2
Column: sxae066.nxml-Table_3-Gene

Paper: PMC11811640
